Paper: PMC4358403 (part 2 of 2)
Gene lists read by software from the paper's tables and supplementary files (Rummagene). Names were converted to human gene symbols, whatever the organism studied; row order is not kept.

Column: supp_29.5.501_Supp_TableS2.xlsx-Table_S2B-Unnamed_2
Caption: Supplemental Material
Genes (996): AARS1, ABCA8, ABCB7, ABCD3, ABCE1, ABHD14B, ABHD17C, ACAT1, ACO2, ACSL3, ACTB, ACTG1, ACTR2, ACTR3, ADAM15, ADAR, ADNP, ADO, AHNAK, AHR, AIMP2, AK6, AKAP1, AKT1, ANAPC7, ANP32A, ANP32B, ANP32E, ANXA1, ANXA2, ANXA5, AP1B1, AP1G1, AP1S1, AP2B1, AP2M1, AP2S1, APEX1, APH1A, APP, AQP3, AQR, ARCN1, ARF1, ARF3, ARF4, ARF5, ARFIP1, ARL6IP1, ARPC2, ARPC4, ARPC5L, ASAH1, ASPH, ASS1, ATF4, ATG9A, ATL2, ATOX1, ATP1A1, ATP1B1, ATP1B3, ATP2A2, ATP2B1, ATP5F1B, ATP5F1C, ATP5F1E, ATP5MC1, ATP5MC2, ATP5MC3, ATP5MF, ATP5MG, ATP5MK, ATP5PB, ATP6AP1, ATP6AP2, ATP6V0B, ATP6V1E1, ATP6V1H, ATP9A, AURKA, B2M, B4GALT1, BAIAP2L1, BAX, BAZ2A, BCL10, BCL2L13, BCLAF1, BDKRB2, BEX3, BFAR, BLM, BOLA1, BORA, BSG, BST2, BTF3, BUB1, BUB1B, BYSL, C1QBP, C4BPB, C5orf15, C6orf62, CACNA1H, CALM1, CALM2, CALR, CALU, CAMTA1, CANX, CAPZA1, CARS1, CAV1, CBX3, CCDC47, CCDC51, CCNB1, CCNE1, CCNI, CCT5, CCT6A, CCT7, CCT8, CD46, CD55, CD58, CD9, CDC123, CDC42, CDC50A, CDCA5, CDK1, CDK10, CDK2AP1, CDK4, CDKAL1, CDKN1C, CDKN2A, CENPF, CENPQ, CEP57, CGA, CHAF1A, CHCHD10, CHMP1B, CHMP4B, CHSY1, CIB1, CISD1, CKAP5, CKB, CKS2, CLIC1, CLNS1A, CLPTM1, CLTA, CLTC, CMBL, CMC2, CMIP, CNIH1, CNIH4, CNOT8, CNOT9, COA1, COL5A1, COL5A2, COMMD6, COPA, COPB2, COPG1, COPS3, COPS9, CORO1C, COTL1, COX4I1, COX5A, COX5B, COX7A2, COX7B, COX7C, COX8A, COXFA4, CPS1, CREB3L2, CRYZ, CSDE1, CSE1L, CSNK2A2, CSNK2B, CSTF3, CTC1, CTNNA1, CTNNB1, CUL2, CUL4A, CXCL14, CYB5B, CYC1, CYRIB, DAD1, DAZAP2, DBI, DBT, DCAF13, DDIT4, DDT, DDX1, DDX21, DDX5, DEPDC1, DHX15, DIAPH1, DIP2B, DLAT, DLGAP5, DNAJA2, DNAJB11, DNAJC15, DPM1, DPM3, DPY30, DPYSL2, DR1, DRAM1, DSP, DSTN, DTL, DUS2, DUSP3, DYNC1H1, DYNLL1, DYNLT1, EBP, ECH1, ECI2, EED, EEF1A1, EEF2, EFHD2, EIF1, EIF2A, EIF2S3B, EIF3A, EIF3B, EIF3E, EIF3F, EIF3H, EIF3I, EIF4A1, EIF4A2, EIF4A3, EIF4B, EIF4EBP1, EIF4G1, EIF4G2, EIF4H, EIF5A, EIF5AL1, ELAVL1, ELK1, ELOVL5, ELOVL6, EMC3, EMC4, EMC6, EMP2, ENO1, EPRS1, ERBB2, ERGIC2, ESYT2, ETF1, ETFA, FAM13B, FANCL, FAR1, FASN, FASTKD4, FASTKD5, FBXL3, FBXO7, FDPS, FH, FLNA, FLYWCH2, FNDC3A, FTO, FUCA2, FURIN, G3BP1, G3BP2, GABARAP, GABARAPL1, GAPDH, GART, GATAD2A, GDA, GDI1, GDI2, GFPT1, GGCX, GGPS1, GHITM, GLB1, GLG1, GLO1, GLRX2, GLRX3, GLS, GLT8D1, GNA12, GNAS, GNL2, GNL3, GNPAT, GNPDA1, GNS, GOLIM4, GOLPH3, GOT1, GOT2, GPI, GPX1, GPX8, GSPT1, GSTM3, GSTO1, GTF2B, GTF2E2, GTF2F2, GTPBP4, GTSE1, H1-2, H1-4, H1-5, H2AC13, H2AC6, H2AZ1, H2BC5, H3-3B, H3C4, H4C11, H4C3, H4C8, HADHA, HADHB, HAT1, HBEGF, HDAC2, HDGF, HDHD5, HDLBP, HEATR1, HENMT1, HERC4, HINT1, HLTF, HM13, HMGCR, HNRNPA1, HNRNPA2B1, HNRNPAB, HNRNPC, HNRNPDL, HNRNPH1, HNRNPL, HNRNPU, HNRNPUL2, HOXC10, HPCAL1, HPD, HSP90AA1, HSP90AB1, HSP90B1, HSPA4, HSPA5, HSPA8, HSPA9, HSPBP1, HSPD1, HSPE1, IARS1, IARS2, ID3, IFI30, IFITM3, IFT25, ILF3, IMPA1, IMPDH2, INTS7, IP6K2, IPO11, IPO7, IPO9, IQGAP1, ISCU, ITGB1, ITGB5, ITM2B, ITPR1, JAK1, JMJD6, JPT1, JUNB, KCNJ3, KDELR1, KDELR2, KIF20A, KIF5B, KITLG, KPNA2, KPNA4, KPNB1, KRAS, KRT10, KRTCAP2, L1CAM, LAMP2, LAMTOR5, LAPTM4A, LARP1, LARP4B, LDHA, LDHB, LEPROTL1, LGALS1, LGALS3, LGR4, LIFR, LIMCH1, LIN54, LITAF, LMAN1, LMNA, LMO4, LMTK2, LPCAT1, LPP, LRPPRC, LRRC58, LRRC59, LRRC69, LRRC8A, LRRC8D, LSM2, LSM5, LTAP1, LUC7L3, M6PR, MACROH2A1, MAGED2, MAP4, MAPRE1, MARCHF6, MARS1, MATR3, MAZ, MBD4, MCL1, MCM4, MCMBP, MDH1, MDM2, ME2, METAP1, METAP2, METTL16, MGA, MGST3, MICOS10, MICU1, MIER1, MIF, MIGA1, MKLN1, MKNK2, MMUT, MOCOS, MORF4L1, MORF4L2, MPC2, MPDU1, MPZL2, MRPL17, MRPL19, MRPL22, MRPL36, MRPL42, MRPL44, MRPL47, MRPL51, MRPS15, MRPS24, MRPS27, MRPS35, MRPS7, MSH2, MSH6, MSMO1, MTA2, MTAP, MTARC1, MTHFD1, MTMR2, MYC, MYH10, MYH9, MYL12A, MYL12B, MZT1, NAA10, NACA, NAP1L1, NAP1L4, NAV2, NCAPD2, NCAPD3, NCBP1, NCEH1, NDC1, NDFIP1, NDUFA1, NDUFA12, NDUFAB1, NDUFAF4, NDUFB1, NDUFB3, NDUFB6, NDUFB9, NDUFC1, NDUFS2, NDUFS5, NDUFV3, NFATC3, NFIA, NFKB2, NFKBIA, NHERF1, NIPA2, NIPBL, NIPSNAP1, NNT, NOTCH2, NPEPPS, NPM1, NPTN, NQO1, NQO2, NSUN2, NT5DC1, NUCLEOLIN, NUDT21, NUMB, NUP155, NUP188, NUP205, NUP210, NUP214, NUP35, OAF, OASL, OCIAD1, OGDH, OGT, OLR1, ORC6, OSBP, OSGEPL1, OST4, OSTC, P3H1, PABIR2, PABPC1, PABPC3, PABPC4, PAGE1, PAIP2, PALLD, PARK7, PARP1, PCBP1, PCBP2, PCID2, PCLAF, PCOLCE2, PCSK9, PDCD2L, PDCD4, PDCD6, PDCD6IP, PDHA1, PDIA3, PDIA6, PDLIM1, PEBP1, PET100, PFDN5, PFN1, PGK1, PHB1, PHB2, PHIP, PHTF2, PICALM, PIGC, PIGS, PIH1D1, PKN2, PLK2, PLP2, PLRG1, PLS3, PLXNB3, PMPCA, PMPCB, PNPT1, PNRC1, PODXL, POFUT1, POLR1A, POLR1E, POLR2H, PON2, POR, PPIA, PPIB, PPP1CA, PPP1CB, PPP1R15B, PPP1R18, PPP2CA, PRDX1, PRDX2, PRDX3, PRDX4, PRDX6, PRELID3B, PRKDC, PRPF4, PRPS1, PRRC2C, PRSS23, PSAP, PSIP1, PSMA3, PSMA5, PSMA7, PSMB2, PSMB4, PSMB7, PSMC2, PSMC4, PSME1, PTCD3, PTGFRN, PTGR1, PTP4A1, PTP4A2, PTPRF, PTPRJ, PTPRS, PTTG1, RAB14, RAB1A, RAB3GAP2, RAB5A, RAB8A, RAB9A, RABEP1, RABGGTB, RACK1, RAD1, RAD21, RAN, RANBP1, RANBP9, RAP2B, RASAL2, RBBP7, RBFOX2, RBM3, RCOR1, RER1, RFC5, RGS2, RHOA, RIMOC1, RINT1, RLIM, RMND5A, RNF145, RNF41, RPA1, RPA3, RPL10, RPL10A, RPL11, RPL14, RPL18, RPL19, RPL22L1, RPL23, RPL24, RPL26, RPL27A, RPL30, RPL31, RPL32, RPL34, RPL35, RPL35A, RPL37, RPL37A, RPL38, RPL4, RPL5, RPL6, RPL7A, RPL8, RPLP0, RPLP1, RPN1, RPN2, RPP25, RPP30, RPRD2, RPS10, RPS11, RPS12, RPS13, RPS16, RPS18, RPS19, RPS21, RPS23, RPS24, RPS25, RPS27A, RPS27L, RPS3, RPS4X, RPS6, RPS7, RPS8, RPS9, RPSA, RRM1, RRM2, RRP8, RTCA, RTCB, RTN4, RTRAF, S100A11, S100A13, S100A4, S100A6, SANBR, SAP18, SAR1A, SARAF, SCD, SDCBP, SDHC, SEC11A, SEC11C, SEC13, SEC14L1, SEC24B, SEC31A, SEC61A1, SEC61B, SEC61G, SELENOF, SELENOI, SEM1, SEPTIN11, SERBP1, SERINC1, SERP1, SERPINB1, SERPINB6, SERPINH1, SET, SF3B3, SF3B4, SF3B6, SFPQ, SFT2D1, SGK1, SH3GLB1, SHMT2, SHQ1, SIGMAR1, SIN3A, SKA3, SKP1, SLC11A2, SLC16A6, SLC19A1, SLC19A2, SLC20A1, SLC23A2, SLC25A3, SLC25A37, SLC25A5, SLC30A6, SLC32A1, SLC37A3, SLC38A2, SLC39A10, SLC39A6, SLC3A2, SLC43A3, SLC48A1, SLC4A2, SLC50A1, SLC71A1, SLC71A2, SLC7A5, SLITRK4, SLU7, SMARCC1, SMARCD2, SMC1A, SMIM30, SMPD4, SNAI2, SND1, SNX12, SNX3, SOCS6, SOD1, SPCS1, SPG21, SPG7, SPTAN1, SPTBN1, SQLE, SRD5A1, SRGN, SRP14, SRP68, SRPRB, SRRM2, SRSF3, SRSF9, SS18L2, SSBP1, SSR1, SSR4, SSRP1, SSX2IP, STARD7, STEAP4, STIP1, STMN1, STOM, STT3A, STT3B, STYX, SUB1, SUMO1, SUN1, SYNCRIP, SYNGR2, TAB2, TALDO1, TARS1, TAX1BP3, TBL1X, TCF3, TCP1, TECR, TENT2, TENT5C, TFG, THUMPD3, TIMM17A, TIMM44, TIMMDC1, TIMP2, TK1, TKT, TLE5, TM4SF1, TM9SF2, TMBIM6, TMED10, TMED5, TMED9, TMEM106C, TMEM120B, TMEM205, TMEM214, TMEM245, TMEM256, TMEM39B, TMEM59, TMEM60, TMEM70, TMPO, TMSB10, TMT1A, TMX1, TNFAIP1, TNFRSF10A, TNPO1, TOB1, TOMM20, TOMM70, TOR1AIP2, TOR1B, TPM1, TPX2, TRA2B, TRAPPC11, TRAPPC3, TRIM2, TRIM25, TROAP, TSFM, TTK, TUBA1B, TUBB, TUT4, TVP23B, TXN, TXNL1, TXNL4A, U2SURP, UAP1, UBA1, UBA52, UBE2A, UBE2B, UBE2C, UBE2G1, UBE2I, UBE2M, UBR5, UCHL5, UCP2, UFD1, UFL1, UGCG, UGP2, UPB1, UQCC5, UQCRFS1, UQCRH, UQCRQ, USP10, USP14, UTP18, UXT, VCL, VCP, VDAC3, VMA21, VPS26A, VPS35, WAC, WDR48, WDR77, WNK1, WWTR1, XBP1, XPOT, XRCC6, XRN2, YARS1, YARS2, YIF1A, YIPF4, YIPF6, YWHAB, YWHAE, YWHAQ, YWHAZ, ZBTB11, ZBTB33, ZC3H14, ZC3HAV1, ZFHX3, ZMYND8, ZNF302, ZNF451, ZNF639, ZNF7, ZNF787, ZWINT

Column: supp_29.5.501_Supp_TableS2.xlsx-Table_S2D-Unnamed_1
Caption: Supplemental Material
Genes (259): ABCB7, ABCD3, ACAT1, ACTB, ACTR2, ACTR3, ANP32E, AP1G1, ARF1, ARF4, ARF5, ARHGAP5, ARID1A, ARL6IP1, ARPC2, ARPC4, ATP2A2, ATP2B1, ATP5F1A, ATP5IF1, ATP5MJ, ATP5MK, ATP5PO, ATP6AP2, ATP6V1H, BCLAF1, BFAR, BIRC6, BRD3, CALM1, CALM2, CALM3, CAND1, CBX3, CBX5, CCT4, CCT5, CCT8, CDC42, CDC50A, CHMP5, CKAP5, CLTC, CNIH4, CNOT8, COMMD6, COPA, COPB2, COPS3, COPS9, COX5A, COX7A2, COX7B, CSDE1, CSE1L, CSNK2B, CSTF3, CTNNA1, CTNNB1, CTSB, CUL2, CUL4A, CYRIB, DDX5, DHX15, DHX36, DNM1L, DPY30, DPYSL2, DST, DYNC1H1, EEF1A1, EEF2, EIF2S3, EIF3A, EIF3E, EIF3H, EIF4A1, EIF4A2, EIF4G1, EIF4G2, EIF4H, EMC6, FAM13B, FBXO11, FOXP1, GDI1, GDI2, GFPT1, GGPS1, GHITM, GLS, GLUD1, GTF2H5, H3-3B, HAPSTR1, HAT1, HDAC2, HERC1, HINT1, HMGCR, HNRNPAB, HNRNPDL, HNRNPH1, HNRNPL, HNRNPU, HSP90AA1, HSP90AB1, HSPA4, HSPA9, HSPD1, HSPE1, HUWE1, ID3, IP6K2, IPO7, IPO9, ITGB1, ITM2B, JPT1, KDM1A, KPNA4, KPNA6, KPNB1, KRAS, LAPTM4A, LDHA, LEPROTL1, LIMCH1, LRRC58, LUC7L3, MACROH2A1, MAPRE1, MATR3, MCL1, MCMBP, MED14, MGA, MGST3, MICOS10, MKLN1, MLLT6, MSH6, MTA2, MTMR2, MTREX, NAP1L4, NCBP1, NDFIP1, NFIB, NPAT, NUCLEOLIN, NUFIP2, NUP155, NUP98, OCIAD1, OGDH, OGT, OPA1, PARK7, PCBP1, PDCD10, PDCD4, PDIA3, PDIA6, PHB2, PICALM, PJA2, PKN2, PLAA, PLK2, PLS3, PNRC1, POLR2A, POLR2H, PPID, PPP1CB, PPP1R15B, PPP2CA, PPP6R3, PRDX3, PRRC2B, PSEN1, PSMB1, PTGES3, PTP4A2, PTPRF, RAB14, RAB1A, RAB5A, RACK1, RAD21, RANBP9, RAP1A, RBFOX2, RER1, RLIM, RO60, RPA3, RPL22L1, RPL30, RPS27L, RPS3, RRN3, RTCB, RTN4, SAFB, SAR1A, SDCBP, SDHC, SERINC1, SF3B1, SF3B3, SFPQ, SIN3A, SLC16A1, SLC25A3, SLC38A1, SLC38A2, SLC4A7, SLC71A2, SNRPE, SPCS1, SPTBN1, SRRM2, STT3B, SUB1, TCP1, TFG, TMPO, TNPO3, TOMM70, TOP2A, TOP2B, TRA2B, TRAPPC8, TSC22D1, TUBB, TXN, TXNL1, TXNL4A, UBA1, UBE2B, UBE2G1, UGP2, USP14, USP9X, VCL, VPS35, WAC, XPO1, YBX1, YIPF4, YIPF6, YME1L1, YWHAB, YWHAE, YWHAG, YWHAZ

Column: supp_29.5.501_Supp_TableS2.xlsx-Table_S2D-Unnamed_2
Caption: Supplemental Material
Genes (259): ABCB7, ABCD3, ACAT1, ACTB, ACTR2, ACTR3, ANP32E, AP1G1, ARF1, ARF4, ARF5, ARHGAP5, ARID1A, ARL6IP1, ARPC2, ARPC4, ATP2A2, ATP2B1, ATP5F1A, ATP5IF1, ATP5MJ, ATP5MK, ATP5PO, ATP6AP2, ATP6V1H, BCLAF1, BFAR, BIRC6, BRD3, CALM1, CALM2, CALM3, CAND1, CBX3, CBX5, CCT4, CCT5, CCT8, CDC42, CDC50A, CHMP5, CKAP5, CLTC, CNIH4, CNOT8, COMMD6, COPA, COPB2, COPS3, COPS9, COX5A, COX7A2, COX7B, CSDE1, CSE1L, CSNK2B, CSTF3, CTNNA1, CTNNB1, CTSB, CUL2, CUL4A, CYRIB, DDX5, DHX15, DHX36, DNM1L, DPY30, DPYSL2, DST, DYNC1H1, EEF1A1, EEF2, EIF2S3, EIF3A, EIF3E, EIF3H, EIF4A1, EIF4A2, EIF4G1, EIF4G2, EIF4H, EMC6, FAM13B, FBXO11, FOXP1, GARS1, GDI1, GDI2, GFPT1, GGPS1, GHITM, GLS, GLUD1, H3-3B, HAPSTR1, HAT1, HDAC2, HERC1, HINT1, HMGCR, HNRNPAB, HNRNPDL, HNRNPH1, HNRNPL, HNRNPU, HSP90AA1, HSP90AB1, HSPA4, HSPA9, HSPD1, HSPE1, HUWE1, ID3, IP6K2, IPO7, IPO9, ITGB1, ITM2B, JPT1, KDM1A, KPNA4, KPNA6, KPNB1, KRAS, LAPTM4A, LDHA, LEPROTL1, LIMCH1, LRRC58, LUC7L3, MACROH2A1, MAPRE1, MARCHF6, MATR3, MCL1, MCMBP, MED14, MGA, MGST3, MICOS10, MKLN1, MSH6, MTA2, MTMR2, MTREX, NAP1L4, NCBP1, NDFIP1, NFIB, NPAT, NUCLEOLIN, NUFIP2, NUP155, NUP98, OCIAD1, OGDH, OGT, OPA1, PARK7, PCBP1, PDCD10, PDCD4, PDIA3, PDIA6, PHB2, PICALM, PJA2, PKN2, PLAA, PLK2, PLS3, PNRC1, POLR2A, POLR2H, PPID, PPP1CB, PPP1R15B, PPP2CA, PPP6R3, PRDX3, PSEN1, PSMB1, PTGES3, PTP4A2, PTPRF, RAB14, RAB1A, RAB5A, RACK1, RAD21, RANBP9, RAP1A, RBFOX2, RER1, RLIM, RO60, RPA3, RPL22L1, RPL30, RPS27L, RPS3, RRN3, RTCB, RTN4, SAFB, SAR1A, SDCBP, SDHC, SERINC1, SF3B1, SF3B3, SFPQ, SIN3A, SLC16A1, SLC25A3, SLC38A1, SLC38A2, SLC4A7, SLC71A2, SMIM30, SNRPE, SPCS1, SPTBN1, SRRM2, STT3B, SUB1, TCP1, TFG, TMPO, TNPO3, TOMM70, TOP2A, TOP2B, TRA2B, TRAPPC8, TSC22D1, TUBB, TXN, TXNL1, TXNL4A, UBA1, UBE2B, UBE2G1, UGP2, USP14, USP9X, VCL, VPS35, WAC, XPO1, YBX1, YIPF4, YIPF6, YME1L1, YWHAB, YWHAE, YWHAG, YWHAZ

Column: supp_29.5.501_Supp_TableS5.xlsx-Sheet1-Unnamed_1
Caption: Supplemental Material
Genes (70): ACTR2, ACTR3, AKT1, APC, ARF1, ARF4, ARHGAP5, ARPC2, CCT5, CDC42, COX7B, CRB1, CRB3, CTNNA1, DPY30, DPYSL2, DST, DVL1, DVL2, EEF1A1, GDI1, HRAS, HSPA8, ITGB1, KRAS, LIMK1, LIMK2, MAP1B, MAPRE1, MATR3, NEU3, PAK1, PAK2, PAK3, PAK4, PARD3, PARD3B, PARD6A, PARD6B, PFN1, PHYHIPL, PIK3CA, PKN2, PRKCI, PRKCZ, PSMD12, RAB10, RAC1, RACK1, RANBP9, RAP1A, RAP1B, RHOA, RPS27L, RTN4, S100A11, SDCBP, SMURF1, SMURF2, SPTBN1, STK11, STMN1, STMN2, UBE2B, VAV2, VCL, VPS35, WASF1, WASF2, WASL
